Paper: PMC10815447
Source: Rummagene, which extracts columns of genes from supplementary tables. Genes are given as human symbols even where the study used another organism, and not in the table's order.

Column: ijms-25-00758.nxml-Table_1-Gene
Genes (15): ABCC9 HCN4 KCNA5 KCND3 KCNE1 KCNE2 KCNE3 KCNE4 KCNE5 KCNH2 KCNJ2 KCNJ5 KCNJ8 KCNN3 KCNQ1

Column: ijms-25-00758.nxml-Table_2-Gene
Genes (6): SCN10A SCN1B SCN2B SCN3B SCN4B SCN5A

Column: ijms-25-00758.nxml-Table_3-Gene
Genes (11): DES GJA1 GJA5 JPH2 LMNA MYH6 MYH7 MYL4 NUP155 SYNE2 TTN
